Paper: PMC8366563
Source: Rummagene, which extracts columns of genes from supplementary tables. Genes are given as human symbols even where the study used another organism, and not in the table's order.

Column: fonc-11-687371.nxml--Genes
Caption: of MAPK10 in HCC patients (Pearson correlation coefficient R2 ≥ 0.20, P < 0.0001; **Table 3**)  Top 30 potential hub genes ranked by Pearson correlation coefficient with MAPK10CBLJAK2CSF2RBINPP5DCBLBCD4SYKVAV3PIK3R3CSF2RAPIK3CDIL2RBBTKCD86CD3GVAV1IL2RALCKCD3ECD247GRAP2IL2RGIL2PAK3CD8AZAP70CD79ACD79BCD28CSF2
Genes (30): BTK CBL CBLB CD247 CD28 CD3E CD3G CD4 CD79A CD79B CD86 CD8A CSF2 CSF2RA CSF2RB GRAP2 IL2 IL2RA IL2RB IL2RG INPP5D JAK2 LCK PAK3 PIK3CD PIK3R3 SYK VAV1 VAV3 ZAP70
